Paper: PMC7963192
Gene lists read by software from the paper's tables and supplementary files (Rummagene). Names were converted to human gene symbols, whatever the organism studied; row order is not kept.

Column: ijms-22-02756.nxml--Gene_Symbol_and_Name
Genes (28): ELN, LGALS12, FZD4, COL5A1, VCAM1, TLR3, SOD3, COL6A1, ASPN, ICAM1, COL24A1, EFEMP1, TCF7L2, LOXL2, MMP13, TGFB1, TLR4, FSTL3, IRF1, GATA3, COL6A2, IL1B, MMP8, SIRT1, ANXA1, EGFL6, PTPRJ, SPARC
